Paper: PMC12466787
Source: Rummagene, which extracts columns of genes from supplementary tables. Genes are given as human symbols even where the study used another organism, and not in the table's order.

Column: antioxidants-14-01037.nxml-Table_1-Target
Genes (5): ADAM17 BCL2L1 MAPK14 SYK TNF
